Gene lists read by software from the paper's tables and supplementary files (Rummagene). Names were converted to human gene symbols, whatever the organism studied; row order is not kept.

Genes (29): NR1D1, PRG4, HHIPL2, ADM, IFI6, IGF2, BHLHE40, PAM, CLEC3A, CHAD, MGP, FGFR3, ITM2A, MT1E, FMOD, BGN, COL11A2, SPARC, PER1, DCN, ID2, PRELP, ECRG4, CDO1, CILP, LUM, COL3A1, SCRG1, FOS
Column: 41467_2023_36408_MOESM4_ESM.xlsx-Supplementary_Data_1-Supplementary_Data_1_DEGs_between_PRG4-positive_and_-negative_cells
Caption: expressed genes (DEGs) between the two groups using the FindMarkers function (Seurat) (Supplementary Data **1**)  Supplementary Data 1-2

Genes (29): IGFBP4, EIF4A1, ASNS, RPSA, TPM4, ITGAV, CD44, MT-CO2, CDH11, MT-ND5, DDX5, IGFBP5, NARS1, MT-ND3, MT-ND2, MT-ND1, MFAP4, HSPA5, ANXA2, MT-CO1, CHI3L1, CYP1B1, ANXA1, MT-CO3, MT-ND4, APOE, MT-CYB, IARS1, HSPA9
Column: 41467_2023_36408_MOESM4_ESM.xlsx-Supplementary_Data_1-Unnamed_3
Caption: expressed genes (DEGs) between the two groups using the FindMarkers function (Seurat) (Supplementary Data **1**)  Supplementary Data 1-2

Genes (35): IGF1, HIF1A, PRL, YAP1, GPER1, AGT, MYC, FGF2, SMAD7, AHR, LARP1, TGFB1, GATA4, NFKBIA, CCN2, TGFB3, HRAS, NEDD9, NR3C1, EGF, TNF, BMP2, MLXIPL, RELA, HTT, ARHGAP31, TGFB2, JUN, ERBB2, IL1B, WNT3A, CTNNB1, IL6, GLI1, SMAD3
Column: 41467_2023_36408_MOESM4_ESM.xlsx-Supplementary_Data_2-Supplementary_Data_2_IPA_on_DEGs_between_PRG4-positive_and_-negative_cells
Caption: expressed genes (DEGs) between the two groups using the FindMarkers function (Seurat) (Supplementary Data **1**)  Supplementary Data 1-2

Paper: PMC9941131
